Paper: PMC12701547
Gene lists read by software from the paper's tables and supplementary files (Rummagene). Names were converted to human gene symbols, whatever the organism studied; row order is not kept.

Column: JOCD-24-e70607.nxml-TABLE_4-Formulation; JOCD-24-e70607.nxml-TABLE_5-Formulation
Genes (5): ATP5PF, F10, F11, F3, F9
